Gene lists read by software from the paper's tables and supplementary files (Rummagene). Names were converted to human gene symbols, whatever the organism studied; row order is not kept.

Genes (9): TERT, LIN28A, POU5F1, SOX2, CRIPTO, ACTB, NANOG, DPPA2, ZFP42
Column: main.nxml--Primer
Caption: for 10 s, and 72 °C for 20 s. Primer sequences were reported in **Table 1**  List of primers and their sequences used in the Real Time qRT-PCR analysisACTBZFP42SOX2POU5F1TERTLIN28ADPPA2NANOGTDGF1

Paper: PMC5434246
